Paper: PMC12670792
Source: Rummagene, which extracts columns of genes from supplementary tables. Genes are given as human symbols even where the study used another organism, and not in the table's order.

Column: 13059_2025_3882_MOESM2_ESM.xlsx-Table_S2-Unnamed_2; 13059_2025_3882_MOESM2_ESM.xlsx-Table_S3-Unnamed_3
Genes (13): APOBEC3B, FANCD2, GEN1, GNAQ, KAT6A, KDR, KMT2D, MDC1, NOTCH2, PIK3R1, SPEN, XRCC1, ZNF217
